Source: Rummagene, which extracts columns of genes from supplementary tables. Genes are given as human symbols even where the study used another organism, and not in the table's order.

Genes (5): DDIT3 CDK2 SH3PXD2A MDM2 ERBB3
Column: 12957_2024_Article_3406.nxml-Table_4-Criteria

Paper: PMC11100077
